Source: Rummagene, which extracts columns of genes from supplementary tables. Genes are given as human symbols even where the study used another organism, and not in the table's order.

Genes (35): FASLG, RASGRP1, RHOB, ELF2, SLC52A1, CCNG1, MAP3K3, CDC42BPB, DR1, SLC52A2, RAB6A, SPRY1, E2F3, RAB11A, SP2, SKI, RAB6C, PLAG1, AGO2, EIF1AX, PITX2, PDCD4, CDC25A, DICER1, GLYR1, RASA1, KHDRBS1, STAT3, RAD21, G3BP2, TGFBI, BCL2, HBP1, TPM1, MAP3K12
Column: 1756-9966-29-174-S1.DOC-2-Abrrev
Caption: = 0.9747 ± 0.0304, highlighting the reproducibility of hybridisation between the replicate microarrays(Additional file **1**)  Additional file 1Figure S1- MiRNA microarray for MCF-7 cells & BCSCs. The figure shows one array of the two hybridisations for MCF-7 cells & BCSCs. a and b show microarrays for MCF-7 cells, and c and d show microarrays for BCSC cells. Table S1-MiRNAs microarray- based miRNAs expression profile of MCF-7 cells (signal value ≥800). The table shows the miRNAs expression profile of MCF-7 cells obtained through miRNAs microarray. Table S2- MiRNAs microarray- based miRNAs expression profile of ESA+CD44+CD24-/low cells (signal value ≥800). The table shows the miRNAs expression profile of ESA+CD44+CD24-/low cells obtained through miRNAs microarray. Table S3- MiRNA target prediction. The table shows predicted targets for miR-21 and miR-122a, and the primary functions of the target genes. Table S4- MiRNAs expression profile of MCF-7 cell from Ambion (signal value ≥++). The table shows MiRNAs expression profile of MCF-7 cells detected by Ambion  Click here for file

Paper: PMC3022679
